Paper: PMC12306756
Gene lists read by software from the paper's tables and supplementary files (Rummagene). Names were converted to human gene symbols, whatever the organism studied; row order is not kept.

Column: pone.0327930.s004.xlsx-Cont36vsCont28-Gene_ID
Genes (867): MYBL2 CCDC60 MRPS28 KDM6B SLC4A1 WDR18 STKLD1 TUBE1 FRMD1 COLGALT2 SLC12A1 CDH7 RASL12 SLC35G2 EFNB1 RGS17 NDUFB10 ABCB5 BMAL2 CCDC83 F8 EFCC1 THBS2 TMEM71 ZBTB25 LCA5L DRC1 DPP3 EEF1A2 NHS SERTAD4 MAF ZFHX4 KIFC2 PRELP HEPH KCNJ2 EOGT HMX1 TNFSF8 RRP9 RUNX1T1 ENHO SDC4 NDNF FRMD4B CLDN12 ST6GALNAC2 CRIM1 DMBX1 ENPP1 VLDLR TLR3 RAB30 CASS4 MLF1 LGALS3BP ROBO3 GDAP1 OTUD5 FAAP20 LRRC39 ARHGAP5 CCDC39 MSMO1 HRH1 PDYN LFNG ADAMTS19 MTMR8 CLDN4 AP3B2 FRS3 CLIC2 LRRC8A RPSA OIP5 PIWIL1 DENND3 ACAT2 SOAT1 FGD5 NLGN2 NTRK1 RHO TM4SF19 ITGB3BP SERHL2 ANXA6 TMEM263 BICDL2 GRIK1 CFAP73 ADAMTS6 FTO C1QTNF6 SUN3 SFXN5 MTMR9 AMFR RYR2 NRG4 GLDN FERMT1 RGS9 DPEP1 SPATS2L ARHGAP25 GALNT16 IGSF10 MYOCD WBP1L YBX1 FAM107A RUSC2 SERPINF1 SARM1 RGL3 S100A6 FAM114A1 HSD17B7 DHCR7 MARCHF1 PYGO1 GLMN COL16A1 DKK2 GPM6B PPP1R3C FAM221A LRFN2 CD93 OLFM1 STXBP1 NFIA CARD19 TMEM200B HOMER2 RPS3A PLEKHG5 GRP PHTF1 GPC1 KDR FRZB IGFN1 ZFPM2 SYT6 RNF207 AGTR1 SVIL RSPO2 ACHE SLC25A42 ADCY4 TTC16 KCNK3 PLOD2 AP4B1 DAAM1 ABCG8 EDNRA MGRN1 DHX35 ACTG2 CHGB TMEM266 CCN4 TMEM74 LYPD6B NRCAM PAK5 DPT SAP30L STARD4 GRIA3 DUSP10 ALDH1L2 CLMP P4HTM KCNK10 KCNQ3 GIPC3 ELF3 PREP MBLAC2 ABCG4 TNFRSF11B TOX3 CTSL SLC49A4 NOL6 TMEM80 NT5DC3 COL8A2 DUSP23 CCDC13 EEF1E1 COL25A1 GOLPH3L PCDH8 LIMK1 ELMOD2 IQSEC3 EIF2A LRRTM2 LIMS1 PSD SHISA7 SH2D4A LIPE WDR55 MKS1 NPY1R CA12 SLC7A8 CCDC27 DNAH11 CST7 FKBP1B LRIT1 EBF1 GALNT3 SUSD2 MUC6 TAFA4 LDLR TMEM128 H6PD PCDH1 LAMC3 IFRD1 DCTPP1 VIPR1 MST1 ANKRD13B VSIG10 PDE2A SLC39A4 SLC30A3 RPL3L UBAP2L BMX SEMA4A SH3BP1 CEMIP ACTR3B APIP ATF5 EGFL7 GABBR2 HSPB7 LRRC2 ADGRD1 SLC38A3 INTS12 DHX16 FRMPD4 MPC1 SELENOS NAP1L1 TIE1 CLMN INSYN2A TULP1 ANXA11 HEATR4 TRAF4 AQP1 MYCL NDUFB7 PTGER1 HEXB EPHB3 CAVIN2 C1D CKAP2 CTSF APCDD1L BICRAL MPPED1 FAM13C FBLN5 CDH5 NATD1 TTC19 COL9A1 HABP2 ARL4C COLQ FAS PHETA2 RAD17 MRC1 PRX PGGHG KLHL32 PDCD5 TDRD6 TUBB1 MOCOS SRSF12 ANKRD53 CHRDL1 ALAS2 RRP1B MZT1 WDR53 TDRD1 PTPN20 SNN RASSF2 PARP12 SC5D SH3PXD2A CCDC33 CDC42EP4 TERF1 IL11RA FAM81A MGAM GNPDA1 NSUN6 RIMS1 TM7SF2 UROS MAP2K6 RPL3 PDXK ACKR5 IKZF2 VANGL1 AP5S1 RHBDD3 FAM114A2 CACNB3 CSKMT TTC34 MMD2 PCK1 BCL6B CTSS BMP4 LY96 IFT22 MXRA5 PI4K2A PDGFC ZNF185 PLK4 TARBP1 LRRTM4 SLC43A2 SKIL EML3 TRPT1 TMEM67 RAD51C DACT3 EPB41L4A PLA2G3 GLDC NDRG2 SMIM24 COPS9 CPZ BHMT PGPEP1 HMGCS1 NHSL2 PANK1 F5 NEXN ANAPC16 GJC2 LLGL1 GADD45G PURG NPY5R DBNDD2 SOX18 TEX26 TICRR USH2A CENPM NECTIN4 NSL1 MVD GORASP1 ADRA2A ID3 SSPN MACC1 CCNP TREX2 APOA1 DLX5 ALDH9A1 FAM43B GUCY1A2 SEMA3F PLEKHA5 SACK1E EIF3M CACNA1I MMAB MCMDC2 OBSCN DGKZ AK7 SLC26A11 RAB11FIP4 AOX1 BICDL1 FDPS CENPU VPS26B RPS7 CRISPLD1 MCUR1 SMIM5 SH3GLB2 TBC1D30 KRT222 DHCR24 USP13 ECM1 GAREM2 RPL23 CNNM1 CCND1 UBE2D1 NEK7 ACTN2 DNAH2 RGS16 IL12RB1 RSAD1 FHL5 PVALB CTNS KCNE4 TMEM150C NHP2 SLC66A3 LRRC17 IL12RB2 SENP7 ADCY10 CALHM2 SOX7 PDE6B OSR2 ARID5A NCKAP5 FECH CTSZ ASMTL SEMA7A MAPDA CSGALNACT1 NT5DC2 NETO2 ULK2 CHODL BANK1 BCL6 MTHFD2 SFMBT1 CDHR1 HAND1 ZBBX MFSD12 ST8SIA2 IFT80 SCX PHYHIP PSPH TUBA8 TMEM200C MRPL49 CDON AICDA KCNJ8 COMP ADNP2 EEF1AKMT1 FGFBP3 TMEM14A NPFFR2 HCN1 APOOL NXN SMOC2 CLCN6 POLRMT CASKIN1 KDELR3 MBNL3 ISYNA1 ESRRG RARG SMCO1 GPR37L1 NKAIN2 OPN5 ZNF628 FAM204A PSMG1 RPL5 CNTN1 PTGR2 YJU2 CLDN11 NOX4 FAT4 SLITRK5 SLC25A21 ORMDL2 ARSB EMILIN1 GCA LDB3 NUDT17 DDX4 FN1 DGUOK BIRC5 PIRT DMRT1 PLCL1 CCM2L NUGGC RTN4RL1 SUGT1 GMNN ARHGAP33 TMEM45A SCNM1 PHYKPL PAAF1 CDH11 LTO1 OSGIN2 RNF17 ODAD3 DBF4B PTGS2 RHOBTB1 NECAB3 SLCO4A1 CEP83 SHD HAUS5 SLC4A8 LAYN ST6GAL2 AP4S1 GASK1A PKIG DSE FDFT1 TRAF3 DRP2 PDGFB POSTN CACYBP RAB25 KIRREL2 JARID2 PODXL2 CPVL PSME2 DNAI2 CCDC77 CALCOCO2 CNPY2 PCP4L1 GRAMD2B ITGA3 OLFML2A KANSL1L STK31 AMH MYOF HOXB8 NAV1 LIMA1 PRKAA2 MAFB KNL1 STAB2 GUCY1B1 RFESD GLIPR2 WDR4 SHE CACNA2D2 ANHX ASNS MMP9 GBX2 TMEM184C SLITRK2 MET RNF24 HDAC7 UGDH TAFA1 FANCM FST ANKEF1 TRPM3 IZUMO3 RSRP1 CRTAP TMEM26 ZBTB35 GDPD3 OTULINL STK39 TM6SF1 PDCD1 RPS6KA2 GJD4 CACNA1E CCNA2 MNT NTPCR RCOR2 TNFRSF19 STAR CEBPA ZNF703 NTF4 ACAT1 CSAD COL1A2 LRATD1 KCNJ13 CDC37L1 PTPRN SGCG GRHL1 LRP4 PEAR1 CADPS DNAJC9 PIWIL2 PIGV SIRT1 MYO15A ATP8A1 TTLL10 GCHFR LRRC27 CINP HS3ST6 ACP4 DMRTB1 IGFBP3 FPGT STMN1 FGL1 ENPP2 PALLD PREX1 MAPK8IP3 HTR1E GARIN1A ESCO2 SULT1C4 FOXI3 GMEB1 TMTC2 SERPINH1 CCDC89 SLC16A6 KCND2 DLL1 MOV10L1 IFITM10 COL14A1 NLRX1 SP6 P2RY14 SYT16 FBXW4 HYAL3 PCP4 SLC60A1 DNMT3L SGK1 ACLY VWA3B OTC TANGO2 NR5A1 NSDHL SPAG17 NMRAL1 LACTB2 PPFIA3 UPP2 GIN1 CFAP157 RPL26L1 GABRP SQLE PRRG3 TDRD15 PIAS3 EPDR1 SPNS1 LANCL3 PCNX2 IGSF11 MRPL27 ACTG1 NPC2 MRPS30 TGFB1 TMEM167A ESAM GCGR TMEM200A CCDC92 XYLT1 OXR1 BSCL2 RBL1 USP28 TMPRSS4 MATCAP2 FAM131B PLXND1 SCAP TSPAN12 SLC17A7 PPP1R1A BCL10 AQP3 LZTFL1 BCL11B N4BP3 PDLIM7 AK4 FARSB KIF21A PDE4A NUDT6 CFAP184 FGF16 TP53 ECT2L EXOC3L2 MC3R MANEA LONRF2 HSP90AA1 ENGASE ARHGEF2 LZTS3 KCNA10 CLVS2 MLXIP MEF2C CADM4 SCAMP5 DEPTOR CHAC1 TTI1 BMP3 ETNK1 GPNMB NECTIN1 DZIP1 RPS15A DRD1 ATP10B KAT14 ERG HHLA1 CMC1 MAN2B1 HSD3B7 PICK1 TAPBP GLI1 RMND5B CNN1 KCNG1 UCKL1 MARVELD1 MYO19 SETDB1 RAI14 FRMD3 THAP5 CETN3 PHOSPHO1 PYGB MALL KCNMB1 NMNAT3 VPS51 TOR1B FGF10 NAAA EVA1A ATPAF2 ITPR3 AMT GTPBP10 CADM3 CFD CBX5 EXOC3 FAH TGDS SARDH P2RY2 CDCA8 NOTUM SHCBP1L ABCC9 NPTX1 ELP5 TPT1 FLT1 TMEM101 AACS PEX3 CHCHD4 HTR4 MIOX KCNJ10 ISLR2 PLPP4 EXOC6 KATNB1 EIF4A2 FMOD EVI2A PPFIBP2 CDO1 CNBD1 GPC4 GLT8D2 PACRG MARCHF3 PAK6 ANKRD35 PAOX SEMA6D LACC1 TXNDC17 PECR SMYD1 CLCN2 HK3 PXYLP1 DNAJA4 ITPA FABP2 GATB RNLS

Column: pone.0327930.s005.xlsx-St12_ZZ_36vs28_foroc-Gene_ID
Genes (335): ALDH1A3 GFRA3 GPR45 EPS8L2 DHH PRKAA2 GARNL3 SHISA8 RFTN1 SLC16A12 ADD3 TRABD2A SYBU CPA2 PDZD4 PGAM5 C8B TENT5A PAQR8 DENND2B SLC37A2 SH2D3C ASAP1 NEDD9 JARID2 CCDC80 NT5DC2 PCSK5 MAPK4 CCDC69 TMEFF2 IRF6 SMOC2 WIF1 DOCK5 SNRK NCCRP1 PTCH1 FGF9 ARHGAP24 PLP1 NKD1 S100A1 SMOX EIF4A2 MMD RTN2 MMP15 ITM2C CDH9 CDA NDE1 SH3TC2 GALNT13 EMB LGALS12 FLRT2 GREB1 SLC5A11 MLIP IL17RB OSR1 PEAK1 EFNA1 SACK1B CRH PSTPIP2 HSD17B3 SNAI3 PER3 IL13RA1 DMRT1 PSAT1 BMP1 KDM6B DENND2A SRD5A2 LRP4 ARHGEF10 GCDH KYAT3 SLC27A6 SVEP1 CARHSP1 RASD1 TMEM132C CALM1 SERPINE2 STK17B SORBS2 CAV1 NCF2 CIRBP PARP8 SLC16A14 PLEKHH1 CNTN2 AFAP1 DCDC2 SUCLG2 PAQR6 AMHR2 AMH SYNJ1 CYTH3 PDZRN3 VASP BMP2K PAMR1 MMD2 RERE TCF24 LYPD6B OSGIN1 ZEB1 FCN3 RFTN2 TRIM50 EFNA5 ALAS1 CHAC1 PTN PLOD2 AQP3 APCDD1 LHX2 CERT1 GDPD2 NCAM2 LRRFIP1 CLINT1 HES4 CDC42SE2 ERBB3 TLE4 RAB11FIP3 WSB1 OPLAH DISP1 CLIC1 CDO1 LRFN2 AMER2 TBC1D2 DLGAP1 GPT2 CUX2 FGF16 CHRM2 RHCG PDLIM1 USH1C CHRNA4 PLPPR1 CSDC2 LIPG PDGFA CPVL BTG2 PLAC9 ACE RBM47 MYH15 FRY TPST2 PALM FADS6 HSPB2 SLC35F4 MDGA2 CFAP92 PGR TRPC4 MICAL2 NANOS1 ARHGAP28 NR2F2 GRIP2 KIRREL3 RUSC2 LBH LEF1 SOX9 DRAXIN MB21D2 METRNL SNCG SNX33 NCOA2 FRZB SUSD3 SPATA13 COL9A3 LDLRAD4 RTBDN RAP1GDS1 METTL21A MYBPC3 ALS2CL OTOGL ACSL4 PPP1R1B LINGO1 MICAL1 COL9A1 PLCL2 PIK3R6 EDA PLCB1 SLC16A9 FOXL2 KCNIP3 LRRC38 EPB41L5 GALR3 ANGPTL6 SMS WNT4 CGN NRCAM SAMD14 CNTN1 BRINP3 USP6NL RMDN2 AEBP1 MYO1D CIMIP4 LRP11 KLHL25 PRELP AIF1L C2CD4D ARL4C HCRTR2 DCLK3 TSPAN4 SNX18 DNAH17 TENM3 IQGAP1 SULT2B1 ZYX CADM4 NCKAP5 IGFBP7 GABRG1 GALNT18 FAT4 ELAPOR2 STAR GRAMD4 ARX SPINK2 NCKAP1L VEPH1 LRRC31 SNTB1 PAK5 SLC35D2 TSHZ3 RGS17 KANK1 INSYN2A NKX3-1 PLS1 AFAP1L2 CBX4 ITPR3 TMEM100 ADGRG1 NUGGC LPAR3 LRRC2 CHADL SHISAL2A FMOD GCA MET TGIF1 THBS3 CTHRC1 TRIM24 GCNT7 DSP GPSM1 DCLK1 KLHL10 SCD FLRT1 TIAM2 ROR2 UNC5B ARSJ ZNF503 TMEM119 GLDN PAPSS1 MYL9 DDIT4 GRM1 SAMD7 DOCK11 SMAD7 FRMD3 FBLN7 PCP4 ACY1 SFRP2 MAP3K21 ESR1 NTNG2 RAB11FIP4 SEC14L2 ADCY3 MYLK3 ANGPTL4 CCDC170 TMEM47 OLFM1 DNAH11 LMO1 CORO2A RGS2 SLCO5A1 RHOBTB3 CARNS1 USP32 RGS7BP FGFR3 TNFRSF6B TMEM108 ST6GAL2 FAP BICDL1
